Paper: PMC7559244
Source: Rummagene, which extracts columns of genes from supplementary tables. Genes are given as human symbols even where the study used another organism, and not in the table's order.

Column: mmc1.docx-1-N
Genes (52): VIM, SFRP1, ABCB1, FN1, DKK1, RPL13A, WNT9A, WNT5B, CTNNB1, TGFA, TGFB1, WNT3, SOX2, TGFB2, PPIA, WNT8A, WNT16, POLR2A, VANGL2, HPRT1, FZD1, IL6, WNT4, MMP7, LRP6, WNT10A, TGFBR1, RPL27, NFATC1, WNT1, FGF9, WNT6, TGFBR2, PYGO1, CSNK1A1, BTRC, RPS18, EP300, RPS13, RPLP0, WNT3A, WNT11, WNT5A, FZD9, GAPDH, TGFB3, FZD5, PLAUR, AXIN2, WNT2B, TCF7L1, WNT7B

Column: mmc1.docx-2-Gene
Genes (18): DNAI1, SOX4, DNAI2, FOXM1, PIGR, RPS18, SPDEF, MCIDAS, FOXJ1, CTNNB1, TCF7L2, CDH1, MMP2, AXIN2, RPS13, TJP1, RPL27, MYB
